Gene lists read by software from the paper's tables and supplementary files (Rummagene). Names were converted to human gene symbols, whatever the organism studied; row order is not kept.

Genes (89): ACP5 ADA ADA2 ADAR AIRE C1QA C1QB C1QC C1R C1S C3 C8A CASP10 CAV1 CD3G CDKN1B CFHR3 CFTR CIITA CLCNKB COL4A6 COMT COPA CORIN CR2 CSF2RB CTLA4 DNASE1L3 FADD FAS FCGR2A FCGR2B FMR1 GALC GFI1 HAVCR2 HNF1A IFIH1 IFNGR1 IL12RB1 IL7R ITPR3 KDM6A KMT2D KRAS LCP2 LIG4 LRBA MASP2 MMP2 MTHFD1 NBN NFKB1 NFKB2 NFKBIL1 NHEJ1 NLRP1 PAX4 PEPD PGM3 PLCG2 PRKCD PSMG2 PTEN PTPN22 RFX5 RFXAP RHCE RHD RIPK1 SEC23B SERPING1 SLC12A3 SLC22A4 SLC7A7 SMPD1 STAT1 STOX1 TBX1 TBX2 TCF4 TCIRG1 TNFRSF13B TNFRSF13C TPP2 TREX1 TTC7A WIPF1 ZAP70
Column: pone.0312335.s006.xlsx-Family_A-Unnamed_7

Genes (90): ACP5 ADA ADA2 ADAR AIRE C1QA C1QB C1QC C1R C1S C3 C8A CASP10 CAV1 CD3G CDKN1B CFHR3 CFTR CIITA CLCNKB COL4A6 COMT COPA CORIN CR2 CSF2RB CTLA4 DNASE1L3 FADD FAS FCGR2A FCGR2B FMR1 GALC GFI1 HAVCR2 HNF1A IFIH1 IFNGR1 IL12RB1 IL7R ITPR3 KDM6A KMT2D KRAS LCP2 LIG4 LRBA MASP2 MMP2 MTHFD1 NBN NFKB1 NFKB2 NFKBIL1 NHEJ1 NLRP1 PAX4 PEPD PGM3 PLCG2 POLG PRKCD PSMG2 PTEN PTPN22 RFX5 RFXAP RHCE RHD RIPK1 SEC23B SERPING1 SLC12A3 SLC22A4 SLC7A7 SMPD1 STAT1 STOX1 TBX1 TBX2 TCF4 TCIRG1 TNFRSF13B TNFRSF13C TPP2 TREX1 TTC7A WIPF1 ZAP70
Column: pone.0312335.s006.xlsx-Family_A-Unnamed_13; pone.0312335.s006.xlsx-Family_A-Unnamed_16

Genes (95): ADA ADA2 ADAR AIRE BACH2 C1GALT1C1 C1QB C1R C3 C8A CASP10 CAV1 CD19 CDKN1B CIITA CLCNKB COL4A6 COMT COPA CORIN CR2 CSF2RB CTLA4 DCLRE1C DDX41 DNASE1 DNASE1L3 ELANE FADD FAS FCGR2A FCGR2B FOXD3 GALC GFI1 HAVCR2 HNF1A ICOS IFIH1 IL2RB IL7R IRF5 ITPR3 KDM6A KMT2D KRAS LACC1 LAT LCP2 LMNB2 LRBA MASP2 MMP2 MTHFD1 NBN NFKB1 NFKB2 NFKBIL1 NHEJ1 NLRP1 PAX4 PEPD PGM3 PIK3R1 PLCG2 PNP POLG PRKCD PSMG2 PTEN PTPN22 RAG1 RASGRP1 RFX5 RFXAP RHCE RHD RIPK1 SERPING1 SLC12A3 SLC22A4 SLC7A7 SMPD1 STAT1 STOX1 TBX1 TBX2 TCF4 TCIRG1 TNFRSF13B TNPO3 TPP2 TREX1 TTC7A WIPF1
Column: pone.0312335.s006.xlsx-Family_B-Unnamed_7; pone.0312335.s006.xlsx-Family_B-Unnamed_13; pone.0312335.s006.xlsx-Family_B-Unnamed_16

Genes (99): ADA ADA2 ADAR AIRE BACH2 C1QA C1QB C1QC C1R C3 C8A CASP10 CAV1 CD19 CD3G CDKN1B CFHR3 CHD7 CIITA CLCNKB COL4A6 COMT CORIN CR2 CSF2RB CTLA4 DCLRE1C DDX41 DNASE1 FADD FAS FCGR2A FCGR2B FOXD3 GALC GFI1 GRIN2A HAVCR2 HNF1A ICOS IFIH1 IFNGR1 IL6 IL7R IRF5 ITPR3 KDM6A KMT2D KRAS LACC1 LCP2 LIG4 LRBA MASP2 MMP2 MS4A1 MTHFD1 NFKB1 NFKB2 NFKBIL1 NHEJ1 NLRP1 PAX4 PEPD PGM3 PIK3R1 PLCG2 PNP PRKCD PSMG2 PTEN PTPN22 RAG1 RASGRP1 RFX5 RFXAP RHCE RHD RIPK1 RNASEH2A SEC23B SEMA6B SLC12A3 SLC22A4 SLC7A7 SMPD1 SRP54 STOX1 TBX1 TBX2 TCF4 TCIRG1 TNFRSF13B TNFRSF13C TNPO3 TPP2 TREX1 TTC7A WIPF1
Column: pone.0312335.s006.xlsx-Family_C-Unnamed_7

Genes (101): ADA ADA2 ADAR AIRE BACH2 C1QA C1QB C1QC C1R C3 C4B C8A CASP10 CAV1 CD19 CD3G CDKN1B CFHR3 CHD7 CIITA CLCNKB COL4A6 COMT CORIN CR2 CSF2RB CTLA4 DCLRE1C DDX41 DNASE1 FADD FAS FCGR2A FCGR2B FOXD3 GALC GFI1 GRIN2A HAVCR2 HNF1A ICOS IFIH1 IFNGR1 IL6 IL7R IRF5 ITPR3 KDM6A KMT2D KRAS LACC1 LCP2 LIG4 LRBA MASP2 MMP2 MS4A1 MTHFD1 NFKB1 NFKB2 NFKBIL1 NHEJ1 NLRP1 PAX4 PEPD PGM3 PIK3R1 PLCG2 PNP POLG PRKCD PSMG2 PTEN PTPN22 RAG1 RASGRP1 RFX5 RFXAP RHCE RHD RIPK1 RNASEH2A SEC23B SEMA6B SLC12A3 SLC22A4 SLC7A7 SMPD1 SRP54 STOX1 TBX1 TBX2 TCF4 TCIRG1 TNFRSF13B TNFRSF13C TNPO3 TPP2 TREX1 TTC7A WIPF1
Column: pone.0312335.s006.xlsx-Family_C-Unnamed_13

Genes (101): ADA ADA2 ADAR AIRE BACH2 C1QA C1QB C1QC C1R C3 C4B_2 C8A CASP10 CAV1 CD19 CD3G CDKN1B CFHR3 CHD7 CIITA CLCNKB COL4A6 COMT CORIN CR2 CSF2RB CTLA4 DCLRE1C DDX41 DNASE1 FADD FAS FCGR2A FCGR2B FOXD3 GALC GFI1 GRIN2A HAVCR2 HNF1A ICOS IFIH1 IFNGR1 IL6 IL7R IRF5 ITPR3 KDM6A KMT2D KRAS LACC1 LCP2 LIG4 LRBA MASP2 MMP2 MS4A1 MTHFD1 NFKB1 NFKB2 NFKBIL1 NHEJ1 NLRP1 PAX4 PEPD PGM3 PIK3R1 PLCG2 PNP POLG PRKCD PSMG2 PTEN PTPN22 RAG1 RASGRP1 RFX5 RFXAP RHCE RHD RIPK1 RNASEH2A SEC23B SEMA6B SLC12A3 SLC22A4 SLC7A7 SMPD1 SRP54 STOX1 TBX1 TBX2 TCF4 TCIRG1 TNFRSF13B TNFRSF13C TNPO3 TPP2 TREX1 TTC7A WIPF1
Column: pone.0312335.s006.xlsx-Family_C-Unnamed_16

Genes (286): ABCB11 ABCB4 ABCC8 ACP5 ADA ADA2 ADAR AGRN AIRE AKT2 ALG14 ANKRD55 APPL1 ARHGEF1 ARPC1B ARVCF ATP8B1 BACH2 BANK1 BLK BTK C1GALT1C1 C1QA C1QB C1QC C1R C1S C2 C3 C4A C4B C8A CALR CARD10 CASP10 CAV1 CCN2 CCN6 CCR6 CD19 CD244 CD247 CD3G CD81 CDKN1B CEL CFTR CHAT CHD7 CHRNA1 CHRNB1 CHRND CHRNE CIITA CLCNKB CLPB COL13A1 COL4A5 COL4A6 COLQ COMT COPA CORIN CR2 CRYAB CSF2RA CSF2RB CTLA4 CTNNB1 CTNNBL1 CYBC1 DCLRE1C DDX41 DEF6 DNAJC3 DNASE1 DNASE1L3 DOK7 DUT EIF2AK4 ELANE ETS1 FADD FAS FASLG FCGR2A FCGR2B FCGR3B FLT1 FMR1 FOXD3 FOXP3 GALC GATA2 GCK GFI1 GLIS3 GNAS GP1BB GPR35 GRIN2A HAVCR2 HIRA HLA-B HLA-DPA1 HLA-DPB1 HLA-DQB1 HLA-DRB1 HNF1A HNF4A ICOS IFIH1 IFNG IFNGR1 IKBKG IL10 IL12A IL12RB1 IL18BP IL2RA IL2RB IL2RG IL6 IL7R INS IRAK1 IRF2BP2 IRF5 ITCH ITGAM ITK ITPR3 JAK2 JAZF1 JMJD1C KCNJ11 KDM6A KIAA0319L KLF11 KMT2D KRAS LACC1 LAT LBR LCK LCP2 LEMD3 LIG4 LMNB2 LRBA LSM11 MAGT1 MASP2 MC2R MECP2 MIF MMEL1 MMP2 MPL MRAP MS4A1 MST1 MTHFD1 MYO9A NARS2 NBN NCOR2 NEUROD1 NFKB1 NFKB2 NFKBIA NFKBIL1 NHEJ1 NLRP1 NNT NR1H4 NRAS PAX4 PDCD1 PDX1 PEPD PGM3 PI4KA PIK3CD PIK3CG PIK3R1 PLAGL1 PLCG2 PLEC PNP POLG POMP POU2AF1 PREPL PRF1 PRKCD PRTN3 PSMG2 PTEN PTPN2 PTPN22 PXK RAG1 RAG2 RAPSN RASGRP1 RFX5 RFXANK RFXAP RHAG RHCE RHD RIPK1 RNASEH2A RNASEH2B RNASEH2C RREB1 SAMHD1 SASH3 SAT1 SBDS SCN4A SEC23B SEC24C SEMA4D SEMA6B SERPING1 SLC12A3 SLC18A3 SLC22A4 SLC25A1 SLC5A7 SLC7A7 SMARCAL1 SMPD1 SNAP25 SOCS1 SPIB SPP1 SRP19 SRP54 STAR STAT1 STAT3 STAT4 STIM1 STING1 STK4 STOX1 STX16 SYT2 TBX1 TBX2 TCF4 TCIRG1 TERT TET2 THRB TLR7 TLR8 TNFAIP3 TNFRSF13B TNFRSF13C TNFSF12 TNFSF15 TNFSF4 TNIP1 TNPO3 TOM1 TPP2 TRAPPC2 TREX1 TRHR TRMT10A TSHB TSHR TTC7A TXNRD2 UBA1 UBE2L3 UFD1 VAMP1 WAS WIPF1 ZAP70 ZFP57
Column: pone.0312335.s006.xlsx-HPO_panel-GENE_SYMBOL

Genes (16): ABCA7 BCR CD226 CLEC16A DDX60L FCGR2B GC GPR174 MICA NFATC1 NLRP1 OSMR PJA2 PTPN22 TAF5L TSHR
Column: pone.0312335.s007.xlsx-Family_A-Unnamed_8

Genes (17): ABCA7 BCR CD226 CLEC16A DDX60L FCGR2B GC GPR174 MCCC2 MICA NFATC1 NLRP1 OSMR PJA2 PTPN22 TAF5L TSHR
Column: pone.0312335.s007.xlsx-Family_B-Unnamed_8

Genes (17): ABCA7 BCR CD226 CLEC16A DDX60L FCGR2B FCRL3 GC GPR174 MICA NFATC1 NLRP1 OSMR PJA2 PTPN22 TAF5L TSHR
Column: pone.0312335.s007.xlsx-Family_C-Unnamed_8

Paper: PMC11488712
